Paper: PMC8718978 (part 4 of 4)
Gene lists read by software from the paper's tables and supplementary files (Rummagene). Names were converted to human gene symbols, whatever the organism studied; row order is not kept.

Column: mmc3.xlsx-significantly_regulated_site-Gene_names
Caption: Table S2: Acetylomic data-H9, related toFigure 2
Genes (1065): AARS1 AASDHPPT AASS ABCE1 ABCF1 ABCF2 ACAA2 ACACA ACAP2 ACLY ACO2 ACOT8 ACOT9 ACOX1 ACP2 ACSL3 ACSL4 ACSS2 ACTR3 ADH5 ADISSP ADNP ADRM1 ADSL AFG3L2 AHCY AHSA1 AK3 AK4 AK6 AKAP12 AKR1A1 AKR1B1 ALDH18A1 ALDH2 ALDH3A2 ALDH4A1 ALDH6A1 ALDH7A1 ALDOA ALDOC ALKBH5 ANAPC10 ANK3 ANO10 ANXA1 ANXA11 ANXA5 AP1B1 AP1G1 AP2M1 AP3D1 AP3S1 API5 APMAP ARHGDIA ARID1A ARID1B ARID3B ARIH1 ARL6IP1 ARPC1B ARPC2 ARPC3 ASCC3 ASMTL ASNS ASPH ATAD3A ATAT1 ATG5 ATIC ATP1A3 ATP5F1A ATP5F1C ATP5MF ATP5PB ATP5PD ATP5PO ATP6V1A ATXN7L1 BAIAP2L1 BANP BAZ1B BAZ2A BCAP31 BCL9L BCLAF1 BDH2 BICRAL BIRC6 BLM BLVRB BOLA2 BPHL BPNT1 BPTF BRD1 BRPF3 BZW1 CACYBP CAD CALB1 CALR CAND1 CANX CAP1 CAPNS1 CAPZA1 CAPZA2 CAPZB CARS1 CASK CBL CBS CBX2 CCS CCT2 CCT3 CCT4 CCT5 CCT6A CCT6B CCT7 CCT8 CDC123 CDC20 CDC37 CDC37L1 CDC42 CEBPZ CECR2 CENPV CEP192 CERT1 CFL1 CHD7 CHMP1B CHORDC1 CIT CIZ1 CKB CKMT1A CLDN6 CLIC1 CLIC4 CLINT1 CLMN CLTC CMAS CNBP CNDP2 CNN3 CNP COPA COPB2 COPG2 COPS2 COPS3 COPS4 COPS5 COPZ1 CORO1B CORO1C COX4I1 CPNE3 CPSF3 CPSF4 CPSF6 CPT2 CREBBP CRMP1 CS CSDE1 CSE1L CSNK1A1 CSNK2A2 CSRP2 CTCF CTDSPL2 CTNND1 CTPS1 CTPS2 CTSC CTSD CTTN CUL1 CUL2 CUL3 CYB5A CYP2S1 CZIB DARS1 DBR1 DBT DCK DCPH1 DCPS DCTN1 DCUN1D5 DDAH2 DDB1 DDOST DDX1 DDX17 DDX18 DDX21 DDX39A DDX39B DDX3X DDX5 DDX6 DHCR24 DHTKD1 DHX15 DHX33 DHX36 DHX9 DIAPH3 DKC1 DLD DLGAP5 DNAJA1 DNAJA2 DNAJC11 DNAJC7 DNMT1 DNMT3B DOCK11 DOCK7 DPYSL2 DPYSL3 DRG1 DSTN DYNC1H1 DYNLL1 EAF1 ECH1 ECHDC1 ECHS1 ECI2 EEF1B2 EEF1D EEF1E1 EEF1G EEF2 EFTUD2 EHHADH EIF1AX EIF2AK4 EIF2S2 EIF3A EIF3B EIF3D EIF3G EIF3H EIF3I EIF3K EIF3L EIF3M EIF4A1 EIF4B EIF4G1 EIF5 ELAC2 ELAVL1 ELOC EMC1 EMG1 ENAH ENO1 EP300 EPB41 EPB41L2 EPB41L3 EPRS1 ERH ERP29 ERP44 ESRP1 ESYT1 ETF1 EXOC1 EXOSC9 EYA3 FABP3 FABP5 FADS2 FARSB FASN FAU FBL FBXO11 FDPS FEN1 FERMT2 FGF13 FH FHL1 FKBP2 FKBP3 FKBP4 FLNA FLNB FOXO1 FSCN1 G3BP1 G3BP2 GAK GANAB GAPDH GCDH GCN1 GDI2 GEMIN5 GET4 GFUS GGCT GGH GJA1 GLDC GLG1 GLMN GLS GLUD1 GMFB GMPPB GNPNAT1 GOT1 GOT2 GPC4 GPI GPS1 GRHPR GRPEL1 GRSF1 GSTP1 GTF2F2 GTF2I GTPBP4 GYS1 H1-4 H2BC13 H2BC14 H2BC15 H2BC18 H2BC3 H2BC5 H2BC9 H3-3A H3-4 H4C1 H4C7 HACD3 HADHA HADHB HARS1 HDAC1 HDDC3 HINT1 HMBS HMGCL HMGCS1 HNRNPA0 HNRNPA1 HNRNPA2B1 HNRNPA3 HNRNPAB HNRNPC HNRNPD HNRNPDL HNRNPF HNRNPK HNRNPL HNRNPLL HNRNPM HNRNPR HNRNPU HNRNPUL1 HNRNPUL2 HPF1 HPRT1 HSD17B12 HSD17B4 HSP90AA1 HSP90AB1 HSP90B1 HSPA14 HSPA4 HSPA5 HSPA8 HSPA9 HSPBP1 HSPE1 HSPH1 HTATSF1 HUWE1 HYPK IARS1 IARS2 ICE1 IDH1 IDI1 IGF2BP1 ILF2 ILF3 ILK ILKAP IMPDH2 INHBA INTS3 INTS4 IPO11 IPO7 IQGAP1 IST1 JADE1 JADE2 JADE3 KANSL1L KARS1 KAT6A KAT6B KAT7 KBTBD8 KDM3B KDM5B KEAP1 KHDRBS1 KHSRP KIF11 KIF1A KIF2C KIF4A KMT2A KMT2C KMT2D KPNA2 L1TD1 LACTB LACTB2 LARP1 LARS1 LARS2 LASP1 LBR LDHA LDHB LIG3 LIN28A LIPA LMNB1 LRBA LRPPRC LSM12 LSS LTA4H LUZP1 LYPLA1 LYPLA2 MACF1 MACROH2A1 MAGED1 MAGED2 MAK16 MAML1 MANF MAP1B MAP4 MAPK14 MAPK8 MARK2 MAT2A MATR3 MAZ MCM3 MCM4 MCM6 MCM7 MCRS1 MDH1 MDH2 MDN1 MEAF6 MECR MED12 MED17 MED6 MEPCE METAP1 METAP2 METTL25B MIOS MIPEP MOB4 MRPL1 MRPL12 MRPL39 MRPS12 MRPS17 MRPS2 MRPS22 MRPS23 MRPS7 MSH2 MSMO1 MSN MTHFD1 MTHFD2 MTMR12 MTR MTREX MTRR MYC MYH10 MYH9 MYL6 MYO6 NAA15 NAA30 NAA50 NACA NAP1L1 NAP1L4 NARS1 NARS2 NCBP1 NCOA2 NDUFC2 NDUFV1 NFYB NLN NLRP2 NME1 NME2 NMT1 NOL7 NOLC1 NONO NOP10 NOP56 NOP58 NPC2 NPM1 NRDC NSDHL NSFL1C NSUN2 NT5C2 NUCLEOLIN NUDC NUDT12 NUDT21 NUDT5 NUDT9 NUMA1 NUP153 NUP188 NUP214 NUP98 NUTM1 NXPH4 OAT OCIAD1 OCIAD2 OLA1 OPA1 ORC3 ORC4 OTUB1 OXA1L P4HA1 P4HB PA2G4 PABPC1 PABPC4 PAFAH1B1 PAICS PAK1 PAPSS2 PARK7 PARP1 PAWR PCBP2 PCID2 PCK2 PCM1 PCMT1 PCNA PDCD11 PDCD6IP PDCL PDHA1 PDHX PDIA3 PDIA4 PDIA6 PDLIM1 PDLIM2 PDS5A PDS5B PES1 PEX2 PFDN5 PFN1 PFN2 PGAM1 PGD PGK1 PGM2 PGRMC1 PHAX PHB2 PHF5A PHF6 PHGDH PHIP PHPT1 PHYH PIK3C2A PINX1 PIP4K2C PIPOX PITPNB PJA2 PKM PLAA PLAAT3 PLD3 PLPP3 PLRG1 PLS3 PMPCB PNN PODXL POLA1 POLDIP3 POLR3A POLR3E PPAN PPAT PPIA PPIB PPIF PPIH PPIL2 PPIL3 PPIL4 PPM1A PPM1B PPM1G PPP1R8 PPP2R1A PPP2R1B PPP2R2A PPP4R2 PPP5C PPP6C PPP6R3 PRDM14 PRDX1 PRDX2 PRDX3 PREP PRKAR1A PRKDC PRMT1 PRPF19 PRPF40A PRPF8 PRPS1 PRRC2C PSAT1 PSIP1 PSMA1 PSMA2 PSMA3 PSMA4 PSMA5 PSMB1 PSMB5 PSMB7 PSMC1 PSMC2 PSMC3 PSMC6 PSMD1 PSMD11 PSMD12 PSMD13 PSMD14 PSMD2 PSMD6 PSMD7 PSMD8 PSME2 PSME3 PSMG1 PSMG2 PSPC1 PTBP1 PTBP2 PTGES3 PUF60 PWP1 PWP2 PXN QPRT QSER1 RAB21 RAB5C RAC1 RACK1 RAD21 RAD23A RAD23B RAD50 RAN RANBP1 RANBP2 RANGAP1 RARS1 RAVER1 RBBP4 RBBP7 RBIS RBM14 RBM17 RBM27 RBM6 RBMX RBPJ RCC2 RDH11 RECQL REXO2 RIBC2 RNF114 RNPEP RO60 RPA1 RPA2 RPL10 RPL10A RPL11 RPL12 RPL13 RPL13A RPL14 RPL15 RPL17 RPL18 RPL18A RPL19 RPL21 RPL22 RPL23A RPL24 RPL26 RPL27 RPL27A RPL28 RPL3 RPL30 RPL31 RPL32 RPL34 RPL35A RPL37 RPL37A RPL3L RPL4 RPL5 RPL6 RPL7 RPL7A RPL8 RPL9 RPLP0 RPN1 RPS11 RPS12 RPS13 RPS14 RPS15A RPS16 RPS17 RPS18 RPS2 RPS20 RPS21 RPS23 RPS25 RPS27 RPS27A RPS29 RPS3 RPS4X RPS5 RPS6 RPS7 RPS8 RPS9 RPSA RRAS2 RRM2 RRP12 RRP15 RRP1B RSF1 RSL1D1 RTN3 RTN4 RTRAF RUVBL1 RUVBL2 S100A10 SAE1 SALL2 SALL4 SAR1A SARNP SART3 SCAF4 SCRN1 SCYL1 SDHA SEC23A SEC23B SEC24C SEC31A SELENOH SENP3 SEPHS1 SERPINB9 SERPINH1 SET SF3A3 SF3B1 SF3B2 SF3B3 SF3B5 SFPQ SGPL1 SH3BP1 SHMT2 SIN3A SKP1 SLC25A11 SLC25A24 SLC25A3 SLC25A4 SLC25A6 SLC3A2 SMAD4 SMARCA1 SMARCA5 SMARCC1 SMC1A SMC3 SMCHD1 SND1 SNRNP200 SNRNP40 SNRNP70 SNRPA SNRPA1 SNRPD2 SNRPF SNRPG SNU13 SNUPN SNX1 SNX5 SNX6 SNX9 SOD2 SON SORD SOX4 SPAG5 SPINT1 SPTAN1 SPTBN1 SPTLC1 SPTY2D1 SRFBP1 SRM SRP14 SRP54 SRP68 SRP72 SRP9 SRPK1 SRRT SRSF1 SRSF3 SRSF7 SSB SSR4 SSRP1 STAG2 STAT3 STIP1 STMN1 STRAP STRN3 STT3A SUMO1 SUPT16H SUPT5H SUPV3L1 SUZ12 SYNCRIP SYNE2 SYNRG TALDO1 TARS1 TASOR2 TATDN1 TBCB TBCE TBL3 TCERG1 TCP1 TECR TEX10 TF THOC3 THOC6 THRAP3 THY1 THYN1 TIMM21 TIPRL TJP2 TK1 TKT TM9SF2 TMED2 TMEM256 TMOD3 TMPO TMT1A TNPO1 TNPO2 TOMM70 TOP1 TOP2A TOP2B TOP3B TPI1 TPP2 TPR TPT1 TPX2 TRAFD1 TRAP1 TRIM28 TRIM33 TRIM71 TRIP12 TRMT10C TSN TSPAN6 TTC27 TTK TTLL12 TTR TUBB TUBB2A TUBB2B TUBB3 TUBB4B TUBB6 TUFM TXN TXNDC17 TXNDC5 TXNL1 TYW1 U2AF1 U2AF2 U2SURP UBA1 UBA2 UBA52 UBE2N UBE2V1 UBE2V2 UBN2 UBR4 UFC1 UGDH UGGT1 UGP2 UHRF2 UNG UPF1 UQCRB USO1 USP10 USP11 USP14 USP22 USP39 USP7 USP8 USP9X VAPB VASP VAT1 VCAN VCL VCP VDAC2 VDAC3 VEZF1 VRTN VTA1 WARS1 WBP11 WBP2 WDFY1 WDHD1 WDR1 WDR3 WDR75 WDR82 XPO1 XPO4 XPO5 XPO7 XPOT XRCC5 XRCC6 XRN2 YARS1 YARS2 YIF1A YKT6 YTHDC1 YTHDF2 YWHAE YWHAG YWHAQ ZC3H11A ZC3H7A ZMAT2 ZMIZ1 ZMYM2 ZMYM3 ZMYM4 ZMYND8 ZNF121 ZNF22 ZNF24 ZNF462 ZNF483 ZNF512 ZNF629 ZNF770 ZNF787 ZRANB2 ZSCAN10

Column: mmc3.xlsx-site_only_in_naive_or_primed-Gene_names
Caption: Table S2: Acetylomic data-H9, related toFigure 2
Genes (630): AASDHPPT AASS ABCD3 ABCF1 ABHD10 ACAA2 ACBD6 ACOX1 ACOX3 ACSL3 ACSS3 ACTN1 ACTR3B ADAR ADK ADRM1 AGL AGPAT5 AGRN AHCYL1 AIF1L AK4 AKAP8 ALDH18A1 ALDH1B1 ALDH2 ALDH4A1 ALDOA ANKRD11 ANLN ANXA6 AP1S2 AP2A1 AP2M1 AP2S1 AP3B1 AP3S2 APRT ARF6 ARFGEF1 ARID3B ARPC4 ARRB2 ASCC1 ASCC3 ASS1 ATIC ATOX1 ATP1B3 ATP5PB BAG2 BAZ1B BCKDHA BCLAF1 BEND3 BLM BLMH BLTP3B BLVRA BMS1 BRPF1 BSG BUB1B CA13 CAB39 CALD1 CALR CAMSAP1 CAND1 CANX CAPG CAPZA1 CARHSP1 CARS1 CASP3 CASP8AP2 CAT CBR1 CBR3 CBS CBX1 CBX2 CCAR1 CCDC6 CCNB1 CCT3 CCT8 CD59 CDC16 CDCA7L CDK1 CEBPZ CELF1 CENPF CENPV CEP43 CFAP91 CFL1 CHD1L CHD2 CHD4 CHMP1B CHORDC1 CISD1 CISD2 CKAP4 CKAP5 CKB CKS1B CKS2 CLIC4 CLPP CLTC CMBL CMTR1 COA7 COPS2 COPS6 COTL1 COXFA4 CPNE1 CPNE3 CPVL CRABP1 CREBBP CRTAP CSRP2 CSTB CTCF CTH CTPS1 CTSC CUL1 CUL4B CWF19L1 CWF19L2 CYB5A CYB5B CYFIP1 CYP2S1 CYRIB DAP3 DBI DCPH1 DCTD DCTN1 DDX1 DDX17 DDX46 DDX5 DDX52 DEK DHCR24 DHX15 DIS3 DNA2 DNAJA1 DNMT1 DPF2 DPYSL2 DTD1 DUT DYNC1LI1 ECI2 EDC3 EEF1A1 EEF1D EEF1E1 EFTUD2 EHD4 EHHADH EIF2AK4 EIF2B5 EIF2S2 EIF3D EIF3G EIF3I EIF4EBP1 EIF4G2 EIF4H EML4 ENO1 EP300 EPB41L1 EPB41L2 EPCAM EPPK1 EPRS1 ERH ETF1 ETHE1 EXOSC7 FAR1 FARSA FARSB FASN FBXO22 FERMT2 FGF2 FHL3 FIP1L1 FKBP14 FKBP3 FKBP8 FLII FLNA FLNB FLNC G3BP1 GALNT7 GAPDH GATM GCC2 GCLC GDAP1 GDI2 GEMIN5 GFPT2 GIT1 GLS GNL3 GPC4 GPI GPX1 GPX4 GRWD1 GSTO1 GTF2I H1-2 H2AJ H2BC1 HACL1 HADH HCFC1 HDAC2 HELLS HK1 HLA-A HMBS HMGB1 HMGB2 HNRNPA2B1 HNRNPAB HNRNPD HNRNPDL HNRNPF HNRNPH2 HNRNPL HNRNPM HNRNPR HNRNPU HSD17B4 HSP90B1 HSPA4 HSPA9 HSPB1 HSPD1 HSPG2 HSPH1 HUWE1 IARS1 IDH1 IGFBP2 ING4 INTS3 INTS9 IQGAP1 JPT1 KANSL1L KAT6B KDM6A KHDRBS3 KIDINS220 KIF11 KIF1A KMT2A KMT2C KNTC1 KPNB1 KYAT3 L1TD1 LACTB2 LAMA1 LAMB1 LAMB2 LAMC1 LARS1 LDHB LIG1 LIG3 LIN52 LMNB2 LONP1 LRBA LRPAP1 LRPPRC LRRC3B LTA4H LUC7L LYAR MACF1 MAP1B MAP4K4 MAPRE1 MATR3 MAZ MCM2 MCM5 MCM6 MCM7 MCTS1 MDH1 MDH2 ME2 METTL16 METTL5 MFAP1 MKI67 MMADHC MORC2 MORF4L1 MOV10 MRPS27 MRPS7 MRPS9 MSH6 MTHFD1 MTOR MUL1 MYL6 MYO1B N4BP2 NAA15 NACC1 NAP1L1 NASP NAT10 NCBP1 NFKB2 NIPSNAP3A NLN NLRP2 NOP58 NOSIP NPEPPS NPM1 NSMCE2 NT5C NTPCR NUCLEOLIN NUP153 NUP160 NUP188 NUP205 NUP88 NUP98 OAT OGT OPA1 ORC3 OTUD4 PABPC4 PACSIN2 PAFAH1B1 PAK1IP1 PARN PARP1 PATZ1 PBRM1 PCM1 PCNP PDCD10 PDCD11 PDCD6IP PDIA3 PDIA4 PDK1 PDLIM1 PDLIM5 PDS5A PDS5B PES1 PFKL PFN1 PGAM1 PGLS PGM1 PGM2L1 PHAX PHF3 PHYH PIN4 PIP4K2C PIPOX PITRM1 PKM PLS1 PLS3 PLXNB2 PNKP PNPT1 PODXL POGLUT1 POGZ POLR1E POLR2B PPA1 PPA2 PPAT PPIF PPIG PPIL2 PPM1B PPP2R5D PPP6R3 PPWD1 PRCC PREP PRIM1 PRKCSH PRKDC PRODH PRPF31 PRPF8 PRR12 PSAT1 PSIP1 PSMA1 PSMA3 PSMA5 PSMB4 PSMC1 PSMC2 PSMC6 PSMD13 PSMD2 PSMD4 PSMD6 PSME1 PSMG2 PTCD3 PTMA PTPN11 PTPN23 PUS7 PYCR2 RAB10 RAB5A RABGEF1 RANBP2 RBBP7 RBM15B RBM26 RCC2 RCN1 RNF114 RNF216 RNMT RO60 ROCK2 RPA2 RPAP1 RPL10A RPL17 RPL18 RPL19 RPL23A RPL27 RPL35 RPL37 RPL38 RPL5 RPL7A RPS16 RPS17 RPS19 RPS3A RPS8 RPS9 RPSA RRP1 RSF1 RSL1D1 RUSF1 RUVBL2 SACM1L SALL4 SAMHD1 SCAF8 SCP2 SCYL2 SDHB SEH1L SEPHS1 SERBP1 SERPINB9 SERPINH1 SETD2 SF3A1 SF3A2 SF3A3 SF3B5 SF3B6 SFRP1 SH3PXD2B SIK2 SIRAL1 SLC25A1 SLC26A6 SLC29A1 SLC3A2 SLC4A7 SLC6A6 SMARCC1 SMARCE1 SMC2 SMC3 SNRPC SNRPD1 SNRPD2 SNX6 SORBS1 SOX11 SPAG7 SPATA2 SPATS2L SPIN1 SPIN3 SPTAN1 SPTBN1 SQSTM1 SRPK2 SRRM1 SRRT SRSF7 SRSF9 SSB SSRP1 STAT1 STAT3 STC2 STIP1 STK26 STRN3 SUGT1 SUPT16H SURF4 SWAP70 SYAP1 SYMPK TADA3 TAGLN TALDO1 TARS1 TCEA1 TECR TF TFRC THOC7 THRAP3 THUMPD1 TKT TMPO TNPO3 TOP2A TPI1 TPMT TPX2 TRIM24 TRIM28 TRIM33 TRIM71 TRMT1L TSTD1 TTR TUFM U2SURP UBA6 UBE2C UBE2I UBE4B UBFD1 UBR4 UGP2 UQCRB UQCRQ USO1 USP14 UTP15 UTP3 UVRAG VAPB VCL VCP VDAC2 VIPAS39 VPS39 VRK1 VSNL1 WASL WDFY1 WDHD1 WDR33 WDR36 WDR43 WDR82 WNK3 XPNPEP1 XPO1 XRCC5 XRCC6 YEATS4 YWHAQ ZBTB2 ZC3H18 ZIC5 ZMPSTE24 ZMYND8 ZNF146 ZNF195 ZNF207 ZNF423 ZNF473 ZNF532 ZNF638 ZNF691 ZNF823 ZNHIT1 ZRANB3 ZSCAN10
